Paper: PMC12518603
Source: Rummagene, which extracts columns of genes from supplementary tables. Genes are given as human symbols even where the study used another organism, and not in the table's order.

Column: 41467_2025_64980_MOESM3_ESM.xlsx-S7_Unique_genes-Supplementary_Data_S7_List_of_unique_and_shared_DEGs_between_severity_grades
Genes (73): ADGRV1 APOE ATXN10 BOC CACHD1 CADM1 CAPN6 CCDC160 CD63 CELF2 CENPV COL4A6 DACH1 DIO3 DMRTA1 DNAJC1 DRD4 EDNRB EIF5 ERBB4 FABP5 FAM181B FBLN1 FEZF2 FILIP1 FZD5 GAS1 GJA1 GNG3 GSX2 H1-10 H3-3B HES4 HMGCS1 ID2 IGDCC3 IRX1 LMO1 MARCHF1 MBIP MEST MGST1 NKX2-1 NR6A1 NRCAM NSG1 NTRK2 PAK3 PAX6 PDPN PEG10 PHF6 PON2 POU3F3 PPIP5K2 PPP1R1A PRTG PTPRZ1 QKI RAB8B RBM3 RPL17 RPL39 RPS4X SELENOW SFRP2 SHTN1 SIX3 SPRY1 SRGAP1 SRGAP3 VAX1 WASF1

Column: 41467_2025_64980_MOESM3_ESM.xlsx-S7_Unique_genes-Unnamed_1
Genes (10): CKS2 EPHB2 ID4 LIX1 MAD2L1 PTGR1 RPS17 TCEAL9 UBE2C ZIC2

Column: 41467_2025_64980_MOESM3_ESM.xlsx-S7_Unique_genes-Unnamed_2
Genes (50): ARLN ATP5F1E ATP5MF BNIP3 BNIP3L CCNB1IP1 CCND2 COX7B DDIT4 DYNC1I2 DYNLL1 DYNLRB1 ELOB ENO1 FAM162A GAPDH GPI H1-0 H1-1 HILPDA JUND KNOP1 LDHA METRN MLLT11 MT-ATP6 MT-CO2 MT-CYB NAV1 NDUFB1 NICOL1 OTX2 P4HA1 PGAM1 PGK1 RPS27 SERF2 SLC25A6 SLC2A1 SLC2A3 SRP14 TPI1 TPM1 TXNIP UBL5 UQCR11 VEGFA VIM WSB1 ZIC4

Column: 41467_2025_64980_MOESM3_ESM.xlsx-S7_Unique_genes-Unnamed_3
Genes (24): ARL4A BEX3 FGFR3 FRZB FZD8 GPC3 HMGA2 HMGB2 IGFBP5 IRX2 JAM2 MEIS2 NR2F1 NR2F2 PAX3 PCLAF RFX4 RSPO1 SEMA6A SHISA2 SOX9 SYNE2 TOX3 WNT7B

Column: 41467_2025_64980_MOESM3_ESM.xlsx-S7_Unique_genes-Unnamed_4
Genes (11): BEX1 CHCHD2 EEF1B2 EIF1AY NNAT PLP1 RPS4Y1 SOX4 STMN1 TMSB15A ZIC1

Column: 41467_2025_64980_MOESM3_ESM.xlsx-S7_Unique_genes-Unnamed_5
Genes (8): ARRDC3 ATP5ME EMX2 FGFBP3 H1-3 MT-ND3 NDUFA1 NDUFB11

Column: 41467_2025_64980_MOESM3_ESM.xlsx-S7_Unique_genes-Unnamed_6
Genes (25): CALM1 CCN2 CD99 CLU CRABP1 CREB5 CSRNP3 DLK1 FABP7 FOXG1 LHX2 MAGED2 MIF OLFM3 PCSK1N PLCG2 POMC PTN RPS26 SFRP1 STMN2 TPBG WLS ZFHX4 ZNF503

Column: 41467_2025_64980_MOESM3_ESM.xlsx-S24_Combined_perturbagen_pvalue-Supplementary_Data_S24_Statistics_for_figure_4F_as_defined_by_clue_io
Genes (16): BTK EGR3 ERGIC2 ETS1 GPRC5B KLF5 MAP3K14 MAP3K4 MAPK12 MAPK3 NR1H2 PTK2 RIOK3 TBCB TGFBR2 ZNF32
